Source: Rummagene, which extracts columns of genes from supplementary tables. Genes are given as human symbols even where the study used another organism, and not in the table's order.

Genes (9): TNFRSF1A, IL6, LCN2, TNFRSF1B, CSF3, CCL2, IL18, FCGR1A, MMP9
Column: 41598_2017_Article_9766.nxml--Individual_Biomarker
Caption: independent early to peak phase sepsis diagnostic marker. These values are listed in Table **2**  AUCs using individual biomarkers as the sole feature. SVMs were used with the clinical adjudication label set to calculate the AUC for each biomarkerTNF-αIL-1βGCSFIL6PCTsTREM1IL18MMP9TNFR1TNFR2IP10MCP1IL1raNGALCD64

Genes (10): IL6, IL18, FCGR1A, MMP9, CSF3, IL1RN, TNFRSF1A, CCL2, TNFRSF1B, LCN2
Column: 41598_2017_9766_MOESM1_ESM.docx-4-Biomarker
Caption: rankings outputted by LASSO, SVM, random forests, and adaboost31, 32 are displayed in Table **S1**  Supplementary Information

Paper: PMC5589821
